Gene lists read by software from the paper's tables and supplementary files (Rummagene). Names were converted to human gene symbols, whatever the organism studied; row order is not kept.

Genes (755): AACS, AAK1, ABCC10, ABCC4, ABCC5, ABCF2, ABL2, ACLY, ACSL4, ADA, ADAMDEC1, ADAR, AGO2, AGPAT1, AGRN, AKR1B10, AKR1C3, ALB, ALDOA, ALMS1, ANGEL2, ANGPT1, ANKRD27, ANKRD29, ANKRD36B, ANKS6, ANLN, ANO10, ANXA2, AP3M2, APOBEC3B, ARHGEF3, ARID4B, ARMC1, ASAP1, ASAP2, ASH1L, ASPH, ASPM, ASXL2, ATAD2, ATF6, ATP1B1, ATP1B3, ATP5F1C, ATP6AP1, ATP6V1C1, ATP6V1H, ATXN1, AURKA, B3GALNT2, BAMBI, BARD1, BBLN, BBX, BCAT1, BCCIP, BICC1, BIRC5, BLM, BLOC1S3, BLVRA, BOLA2B, BORA, BSG, BTN2A1, BUB1, BUB1B, BUB3, C12orf75, C1orf198, C6orf136, C8orf33, C8orf76, CA12, CACYBP, CADM1, CAMSAP2, CAP2, CASK, CBFA2T2, CCAR1, CCDC102B, CCDC34, CCDC86, CCDC93, CCL18, CCL20, CCNA2, CCNB1, CCNB2, CCNE2, CCT6A, CD109, CD2, CD200, CD34, CD52, CDC20, CDC25C, CDC7, CDCA3, CDCA5, CDK1, CDK16, CDK6, CDKN2A, CDKN2B, CDKN2C, CDKN3, CELF6, CENPE, CENPF, CENPK, CENPL, CENPU, CENPW, CEP152, CEP350, CEP41, CEP55, CEP68, CEP83, CHD1L, CHD7, CHML, CHPT1, CHST11, CKAP2, CKAP2L, CKAP4, CKS2, CNIH4, CNOT4, CNOT6, COA6, COG2, COL15A1, COL1A1, COL1A2, COL4A1, COL4A2, COL5A2, COL8A1, COX20, COX7B2, CPD, CPSF6, CRIPT, CS, CSPP1, CTHRC1, CTPS2, CTSA, CTSC, CUX1, CXCL10, CYRIB, CYTH2, DCAF13, DCDC2, DCLRE1C, DCTN5, DDX39A, DEPDC1, DEPDC1B, DESI2, DGKH, DGKQ, DIAPH3, DLG5, DLGAP5, DNAH14, DNAJB6, DNAJC6, DNMT3A, DOCK9, DONSON, DRC8, DSCC1, DSTYK, DTL, DTNA, DUT, DVL3, DYNC1H1, DYRK2, E2F3, E2F8, EBF1, ECT2, EDIL3, EFNA4, EHD4, EHMT2, EIF3H, ELOVL2, ENAH, ENTPD1, EPSTI1, ERMP1, EXOSC4, EZH2, FAIM, FAM13C, FAM169A, FAM219B, FAM3B, FAM50A, FANCD2, FANCG, FANCI, FAT1, FBXO32, FGF13, FIGNL1, FLVCR1, FNBP4, FOXK2, FOXM1, FOXP1, FRMD3, FTH1, FZD6, FZD7, GALNT10, GDI1, GGPS1, GINS1, GJC1, GLA, GLMP, GLS, GLUL, GLYR1, GM2A, GMNN, GNAL, GNPAT, GOLGA8A, GOLM1, GOLPH3L, GON4L, GPATCH2, GPATCH4, GPC3, GPD1L, GPR158, GRAMD1A, GREB1, GRK3, GSN, GSTA4, H1-2, H2AC19, H2AX, H2BC11, HARS2, HAUS3, HDAC11, HEATR1, HELLS, HERC6, HEXA, HEY1, HGH1, HJURP, HKDC1, HLA-A, HLA-F, HMGA1, HMGB2, HMGCS1, HMGN4, HMMR, HNRNPC, HNRNPU, HOMER1, HOXA13, HOXA3, HOXD4, HRCT1, HSD17B3, HSP90AB1, HSPA1B, HSPA4, HSPB1, HSPH1, HTATIP2, IDI1, IFI27, IFI44, IFI6, IFIT3, IFT81, IGF2BP2, IGF2BP3, IGSF3, ILF3, INO80D, INPP5F, INTS8, IQGAP3, IRAK1, IRS1, IRX3, ISG15, ITGA2, ITGA6, ITGB3BP, ITGBL1, JADE2, JCAD, JPT1, KDM5B, KHDC4, KIF11, KIF14, KIF18B, KIF20A, KIF2A, KIF2C, KIF4A, KLHL21, KLHL23, KNL1, KNTC1, KPNA2, KRT23, KRTCAP2, LAMA4, LAMC1, LAMP3, LARP1, LBR, LCN2, LEF1, LENG8, LGALS3BP, LIG3, LMNA, LNPEP, LOC101927345, LOXL2, LPCAT1, LPL, LRP11, LRRC1, LRRC69, LSM11, LTBP2, LYZ, MACROH2A2, MAD2L1, MAF1, MAGED2, MANEAL, MAP1B, MAP2, MAP4K4, MARCKS, MATR3, MCM3, MCM4, MCM5, MCM6, MCM7, MCM8, MDK, MDM4, MED12, MELK, MFSD6, MICAL1, MICB, MID1, MIS18BP1, MKI67, MND1, MOB3B, MPP7, MPPED2, MRAP2, MRPS21, MSH2, MSI2, MTERF3, MTFR2, MTR, MUC13, MX1, MYBL1, MYEF2, MYO5A, NAA25, NAA40, NAP1L1, NAV1, NAV3, NBR1, NCAPD2, NCAPG, NCAPH, NCOA2, NCOA3, NDC80, NDE1, NDRG1, NDRG3, NECAB3, NEDD4L, NEK2, NEK3, NEU1, NFYA, NHSL3, NIPAL2, NOTCH3, NPC1, NPM1, NPNT, NQO1, NRCAM, NRXN3, NSD2, NSMAF, NSMCE2, NTAQ1, NUF2, NUP133, NUSAP1, OAS1, OAS2, OAS3, OGA, OIP5, OLFML2B, ONECUT2, OSBPL3, OSGIN1, OTUD6B, PABIR2, PABPC1, PABPC3, PABPN1, PACC1, PALLD, PAQR9, PARD3B, PARP12, PARPBP, PARVB, PBK, PBXIP1, PCLAF, PCNA, PDCD2, PDCD5, PDE7A, PDGFA, PDK1, PDZK1, PEAK1, PECAM1, PEG10, PEX6, PGP, PHF20L1, PHOSPHO2-KLHL23, PHYHIPL, PIGC, PLA2G4C, PLAG1, PLCB1, PLCG1, PLEKHA8, PLP2, PLPPR1, PLVAP, PLXNC1, PODXL, POGK, POLA1, POLRMT, PPAT, PPDPF, PPOX, PRAG1, PRC1, PRCC, PRKAA2, PRKAB1, PRKD2, PRKDC, PRR11, PRRC2C, PRUNE1, PRXL2B, PSMD4, PSMG3, PSPH, PTGFRN, PTK2, PTPN14, PTPRG, PTPRH, PTTG1, PUS7, RAB11FIP4, RAB3B, RACGAP1, RAD51AP1, RAP2A, RARRES1, RASAL2, RASSF4, RB1CC1, RBIS, RBM12B, RBM15, RBM24, RBP7, RCAN3, RCC2, RCN2, RFC4, RFX5, RGCC, RGS10, RGS5, RHBDF2, RHNO1, RIPK2, RLIM, RMI2, RNASEH2A, RNF157, RNF213, RNF44, RO60, ROBO1, RP9, RPL17-C18orf32, RPL31, RPP40, RPRD2, RPS6KA3, RRAGD, RRM2, RRM2B, RRP15, RRS1, RTN1, RUMY1, RUSC1, SAC3D1, SACK1D, SACK1H, SACS, SAE1, SAMD9L, SATB2, SBNO1, SCRIB, SEMA3G, SERF1B, SESTD1, SETDB1, SF3B4, SFN, SGO2, SHCBP1, SINHCAF, SIPA1L2, SIX1, SLAMF8, SLC1A3, SLC22A5, SLC26A2, SLC35F6, SLC38A1, SLC38A6, SLC38A9, SLC39A10, SLC44A3, SLC51B, SLC52A2, SLC7A11, SLC7A6, SLC9A6, SLCO2A1, SMARCA4, SMARCC1, SMG7, SMOC2, SMPX, SMURF2, SMYD2, SMYD3, SNX27, SORT1, SOS1, SOWAHA, SOX13, SOX4, SOX9, SPAG4, SPATS2, SPC25, SPDL1, SPINK1, SPP1, SPSB1, SPTAN1, SQLE, SQSTM1, SRXN1, SSUH2, STAMBPL1, STAT1, STAU2, STC1, STIL, STIP1, STK39, STMN1, STRN, STX6, STXBP6, SUCO, SULT1C2, SYNJ2, TAF1A, TAP1, TAP2, TARBP1, TBC1D31, TBCE, TCHP, TDRD7, TDRKH, TEAD2, TEFM, TERF1, TESC, TET3, TGFBR1, THEM4, THOC2, THY1, TIGD1, TIGD7, TIPRL, TK1, TKT, TLCD1, TMEM106C, TMEM245, TMEM267, TMEM64, TMEM68, TMEM98, TMPO, TNFRSF21, TNFSF15, TNFSF4, TNPO1, TOMM40L, TOP1MT, TOP2A, TOP6BL, TOR1AIP2, TP53BP2, TP53I3, TPM2, TPR, TPX2, TRAF5, TRIM11, TRIM16, TRIM31, TRIM52, TRIM6, TRIM69, TRIM71, TRIP13, TRMT13, TRMT6, TTC13, TTK, TTL, TTLL4, TUFT1, TULP3, TXNRD1, TYMS, UBAP2, UBAP2L, UBD, UBE2A, UBE2C, UBE2S, UBE2T, UBN2, UBQLN4, UBR5, UHRF1, UPF3B, USP21, UTP14A, UXS1, VAMP1, VARS1, VASH2, VCPIP1, VGLL4, VIRMA, VPS13B, VPS45, VRK1, VSIG10L, VWF, WASHC5, WNK1, WWC3, XPO1, XPO5, XPR1, YWHAZ, ZBED3, ZBTB33, ZBTB37, ZBTB41, ZC3H3, ZC3HAV1, ZFP62, ZIC2, ZNF165, ZNF207, ZNF226, ZNF260, ZNF302, ZNF318, ZNF398, ZNF532, ZNF544, ZNF605, ZNF618, ZNF623, ZNF704, ZNF738, ZNF746, ZNF862, ZSWIM5, ZWINT
Column: Table_1.xlsx-GSE6764_UP-Gene_symbol
Caption: and 583 in GSE14520 had been identified to be significantly down-regulated in HCC ( **Supplementary Table S1**)  Differentially expressed genes in GSE6764, GSE14323, and GSE14520  Click here for additional data file

Genes (809): AADAT, ABAT, ABCA6, ABCA8, ABCC9, ABCD3, ABCG2, ABCG8, ABHD15, ABHD2, ABHD5, ABHD6, ACAA1, ACAA2, ACACB, ACADL, ACADS, ACADSB, ACAT1, ACKR5, ACMSD, ACOX2, ACP4, ACSL1, ACSM3, ACSM5, ACTR3C, ACVR1C, ADAMTS1, ADAMTS13, ADAMTSL3, ADCY1, ADGRA3, ADGRG6, ADGRG7, ADH1B, ADH4, ADH6, ADIRF, ADK, ADORA3, ADRA1A, ADSS1, AGL, AGPAT2, AGTR1, AGXT, AGXT2, AHNAK, AIG1, AKAP9, AKR1D1, AKR7A3, ALDH2, ALDH6A1, ALDH8A1, ALDOB, ALKBH7, ALPL, AMDHD1, AMN, ANG, ANGPTL1, ANGPTL3, ANGPTL6, ANK3, ANKRD35, ANKRD55, ANPEP, ANTXR2, ANXA10, ANXA3, AOC1, AOX1, APOA4, APOA5, APOB, APOF, APOH, AQP3, ARG1, ARHGAP10, ARHGAP20, ARHGEF26, ARK2C, ARLN, ARMC6, ARSD, ART4, ASCL1, ASL, ASPA, ASPG, ASPN, ASS1, ATF3, ATF5, ATP11C, AVPR1A, AXL, AZGP1, B3GNT2, BASP1, BBOX1, BCHE, BCKDHB, BCL2L10, BCO2, BDH1, BDH2, BHLHE40, BMPER, C11orf71, C11orf96, C1QTNF1, C1R, C1RL, C1S, C1orf162, C2, C21orf91, C6, C7, C8A, C8B, C9, C9orf72, CA2, CACNB2, CAPN3, CAT, CBLN3, CBR4, CBS, CCBE1, CCDC196, CCDC198, CCDC3, CCDC71L, CCL2, CCL23, CCL3L3, CCL4, CCN1, CCR1, CD14, CD163, CD1D, CD300A, CD4, CD5L, CDA, CDC37L1, CDC50A, CDH1, CDH19, CDHR2, CETP, CFI, CFL2, CFP, CH25H, CHST4, CHST7, CIDEB, CITED2, CLDN1, CLEC1B, CLEC2B, CLEC4G, CLEC4M, CLIC4, CLN8, CLRN3, CLTRN, CLU, CLYBL, CNDP1, CNGA1, CNTLN, CNTN3, CNTN4, COBLL1, COLEC10, COLEC11, COMT, CP, CPEB3, CPED1, CPN1, CPN2, CR1, CRHBP, CSAD, CSRNP1, CTBS, CTNNA3, CTSB, CX3CR1, CXCL12, CXCL14, CXCL2, CXCR2, CYP1A2, CYP26A1, CYP2A6, CYP2A7, CYP2B6, CYP2C18, CYP2C19, CYP2C8, CYP2C9, CYP39A1, CYP4A11, CYP4F12, CYP4F2, CYP4F3, CYP4V2, CYP8B1, DAB1, DACH1, DAO, DBH, DBT, DCAF11, DCN, DCTD, DCUN1D3, DDAH1, DEFA1B, DEPDC7, DGAT2, DHODH, DIP2C, DIRAS3, DMGDH, DNAJB9, DNAJC12, DNAJC22, DNAJC25-GNG10, DNAJC3, DNALI1, DNASE1L3, DORIP1, DPF3, DPT, DSE, DSEL, DUSP1, DYNLT5, ECHDC2, ECM1, ECM2, EDEM1, EDNRB, EGR1, EGR2, EGR3, EHD3, ENO3, ENPEP, ENPP1, EPAS1, EPB41L4B, EPB41L5, EPHA2, EPHX2, EPO, EPOR, ERICH1, ERLIN1, ESR1, ETFDH, ETS2, EVA1A, EXOSC7, EXPH5, F11, F8, F9, FABP1, FAH, FAHD2A, FAM110C, FAM13A, FAM149A, FAM151A, FAM229B, FAM9B, FANCC, FAXDC2, FBP1, FCGR2B, FCGR2C, FCGR3B, FCN2, FCN3, FERMT2, FEZ1, FGA, FGD4, FHL1, FIGN, FITM1, FLRT3, FNDC4, FNIP2, FOS, FOSB, FOXP2, FPR1, FREM2, FTCD, FXYD1, FYB2, FYN, G0S2, GADD45B, GALC, GASK1A, GATA4, GATD3, GATM, GBA3, GCDH, GCGR, GCH1, GCHFR, GCKR, GFRA1, GGT5, GHR, GIPC2, GJB2, GLS2, GLT1D1, GLUD2, GLYAT, GLYCTK, GNA14, GNAO1, GNE, GNMT, GPD1, GPHN, GPM6A, GPR180, GPR65, GRAMD1C, GRB14, GREM2, GRHPR, GRIA3, GSPT2, GSTZ1, GYG2, GYS2, HAAO, HABP2, HADH, HAMP, HAO1, HAO2, HBA2, HBB, HBD, HBG2, HCAR3, HEY2, HGF, HGFAC, HHIP, HIBCH, HIPK3, HMGCL, HMGN5, HMOX1, HOGA1, HOOK1, HPGD, HPS5, HPX, HS3ST3B1, HSD17B14, HSD17B2, HSD17B6, ID1, ID2, IDNK, IDO2, IER2, IFNAR1, IGF1, IGFALS, IGFBP3, IGFBP4, IGSF9, IL13RA1, IL13RA2, IL17RC, IL1B, IL1RAP, IL33, IL33R, IL6ST, IMPACT, INHBC, INHBE, INMT, INS-IGF2, INTS10, ISM1, ITCH, ITGA9, ITIH1, ITIH4, ITLN1, IVD, IYD, JAKMIP2, JUN, JUNB, KALRN, KAZN, KBTBD11, KCND3, KCNK5, KCNMA1, KCNN2, KDM4C, KDM8, KHK, KLF11, KLF4, KLF6, KLHL15, KLKB1, KLRF1, KMO, KNG1, KYNU, LARP1B, LARP6, LCAT, LDB2, LDHD, LGI1, LHX2, LIFR, LILRA2, LILRA5, LILRB5, LIPC, LIPG, LMAN1, LPA, LRG1, LRRC28, LRRK2, LRRN3, LY6E, LY75-CD302, LYVE1, MAGEH1, MAN1A1, MAN1C1, MAOA, MAP2K1, MARCO, MASP1, MASP2, MAT1A, MAT2A, MBNL2, MCC, MCEE, MCL1, MEP1B, MFAP3L, MFSD2A, MGLL, MICU3, MLYCD, MMAA, MME, MMRN1, MMUT, MNDA, MOCOS, MOGAT2, MPC1, MPDU1, MPDZ, MPPED1, MRC1, MRO, MROH2A, MS4A6A, MS4A7, MSRA, MST1, MT1E, MT1F, MT1G, MT1H, MT1HL1, MT1M, MT1X, MT2A, MTHFD2L, MYO10, N4BP2L1, NAAA, NAMPT, NAP1L5, NAT1, NAT2, NCOR1, NDFIP2, NDRG2, NECTIN3, NEU4, NFIA, NFKBIZ, NHSL1, NMD3, NMRK1, NNMT, NPC1L1, NPR3, NPY1R, NR0B2, NR1H4, NR1I2, NR3C2, NR4A1, NR4A2, NR4A3, NRBF2, NRG1, NTF3, NTN4, OBSL1, OIT3, OLFML3, OSBPL6, P2RY12, P2RY13, PAIP2B, PALM2AKAP2, PALM3, PAMR1, PAPSS2, PBLD, PCDH9, PCK1, PCOLCE, PDE11A, PDE2A, PDE4DIP, PDGFC, PDK4, PDLIM5, PECR, PEMT, PER2, PEX11G, PGCKA1, PGLYRP2, PGM1, PGRMC1, PHGDH, PHLDA1, PHLDB2, PHYHD1, PID1, PIK3AP1, PIK3C2G, PITPNM3, PKD2, PLAAT3, PLAC8, PLAUR, PLD1, PLEK2, PLG, PLGLB1, PLGLB2, PLIN1, PLIN2, PLPBP, PLPP3, PLPP5, PLSCR4, PNP, PNPLA4, PON1, PON3, PPBP, PPFIBP1, PPID, PPL, PPM1K, PPP1R1A, PPP1R3B, PRG4, PRKAG2, PRKAR2B, PRODH2, PROK2, PROM1, PROS1, PROZ, PRRG4, PSAT1, PTGR3, PTGS2, PTH1R, PTPRB, PTPRD, PTPRS, PTS, PWWP3B, PXDC1, PXMP2, PZP, QDPR, RAB17, RAB27A, RAB27B, RAMP3, RBMS3, RBP5, RCAN1, RCL1, RDH12, RDH16, REEP3, RETREG1, RFLNB, RGS7, RHEB, RHOB, RIDA, RIPOR3, RMDN2, RNASE4, RND3, RNF125, RSPO3, RTL6, RTP3, RWDD2B, RXRA, S100A12, S100A8, S100A9, SAA2-SAA4, SAMD12, SAMD5, SARDH, SC5D, SCG5, SEC14L4, SELE, SEMA5A, SEMA6D, SEPSECS, SERPINA10, SERPINA4, SERPINE1, SGPP1, SHBG, SIGIRR, SIK1, SKAP1, SLAIN1, SLC16A10, SLC16A2, SLC16A4, SLC17A2, SLC17A3, SLC19A3, SLC1A1, SLC22A1, SLC22A7, SLC25A20, SLC25A25, SLC25A37, SLC25A47, SLC27A5, SLC28A1, SLC31A1, SLC35A3, SLC35D1, SLC37A4, SLC38A4, SLC39A14, SLC39A8, SLC3A1, SLC41A2, SLC43A3, SLC44A1, SLC46A3, SLC4A4, SLC6A12, SLC6A13, SLC6A16, SLC7A2, SLC9B2, SLCO1A2, SLCO1B3, SLCO2B1, SLCO4C1, SMARCA2, SMIM14, SMIM19, SMIM24, SOCS2, SOCS3, SORL1, SPART, SPRY2, SPRYD4, SRD5A1, SRD5A2, SREBF1, SRPRA, SRPX, ST20-MTHFS, ST3GAL6, ST6GAL1, ST6GAL2, STAB2, STARD5, STEAP3, STEAP4, STX11, SUCLG2, SUCNR1, SULT1A1, SULT1A2, SULT1B1, SULT1E1, SYTL5, TAB2, TACSTD2, TAT, TBX15, TCIM, TDO2, TEK, TENM1, TFPI2, TGFA, TGFBR3, THBS1, THRSP, TIGD2, TIMD4, TKFC, TLCD4, TLN2, TLR3, TLR4, TM6SF2, TMEM220, TMEM37, TMEM45A, TMEM47, TMEM53, TMPRSS6, TNFRSF10D, TPD52L1, TPMT, TPPP2, TPST1, TRIB1, TRPM8, TSLP, TSPAN12, TSPAN7, TSPYL5, TTC36, TTPAL, TTR, TUBE1, TUSC1, UBXN8, UGP2, UGT2A2, UPB1, UQCR10, UROC1, VIPR1, VKORC1, VNN1, VSIG4, WDFY2, WDR72, XDH, ZBTB21, ZCCHC24, ZDHHC2, ZFP1, ZFP36, ZG16, ZGPAT, ZNF385B
Column: Table_1.xlsx-GSE6764_DOWN-Gene_symbol

Genes (495): ABCC4, ACACA, ACBD3, ACLY, ACP1, ACSL3, ACSL4, ACTL6A, ADAM9, ADNP, ADSL, ADSS2, AFP, AGFG1, AGO2, AIDA, AKR1B10, AKR1C3, ALDOA, ANP32E, ANXA2, ARMC1, ASNS, ASPH, ASPM, ATAD2, ATIC, ATP1B3, ATP6V1C1, AURKA, AZIN1, BAG2, BIRC5, BLVRA, BOLA2B, BOP1, BTBD3, BTG3, BTRC, BUB1B, BUB3, C5orf22, C8orf33, CA12, CACYBP, CAMSAP2, CANT1, CANX, CAP2, CAPG, CBX1, CCL20, CCNA2, CCNB1, CCNB2, CCNE2, CCT2, CCT3, CCT5, CCT6A, CDC123, CDC20, CDC23, CDC7, CDK1, CDK4, CDK7, CDKN2A, CDKN2C, CDKN3, CENPA, CENPF, CENPU, CHD1L, CHD7, CKAP2, CKAP4, CKAP5, CKLF, CKS1B, CKS2, CLGN, CLIC1, CLN3, CNIH4, CNPY2, COCH, COG2, COG5, COL15A1, COL1A2, COL2A1, COL4A1, COL4A2, COL5A2, CPD, CPSF6, CRIPTO3, CSE1L, CSTB, CTSA, DAP3, DBF4, DDX39A, DEK, DESI2, DKC1, DKK1, DLG5, DLGAP5, DLK1, DNAJC2, DNAJC6, DNAJC9, DNMT1, DR1, DTL, DTYMK, DUSP12, E2F3, ECT2, EEF1E1, ELOC, ELOVL2, EMC2, ENAH, ENO1, ENPP2, ENPP4, EPRS1, EZH2, FADS1, FAM50A, FANCI, FBL, FDPS, FEN1, FKBP11, FOXM1, G6PD, GABRE, GBP2, GGPS1, GINS1, GJA1, GLRX3, GLS, GM2A, GMFB, GMNN, GMPS, GNPAT, GNS, GOLM1, GOLPH3L, GOLT1B, GPC3, GSTA4, GTPBP4, GYG1, H2AX, H2AZ1, H2AZ2, HAT1, HEATR1, HELLS, HEY1, HIC2, HJURP, HLTF, HMGA1, HMGB2, HMGN4, HMMR, HNRNPA3, HNRNPR, HOMER1, HS2ST1, HSP90AB1, HSPA13, HSPA14, HSPA4, HSPH1, IDI1, IGF2BP2, IGF2BP3, IGSF3, ILF2, ILF3, IMPDH2, INAVA, INTS7, INTS8, IRAK1, ISG20L2, ITGA6, ITGB1BP1, ITGB3BP, JPT1, KDELR3, KDM5B, KHDC4, KIF20A, KIF2C, KIF4A, KLHL23, KNTC1, KPNA2, LAGE3, LAMC1, LANCL1, LAPTM4B, LBR, LCN2, LGALS3, LGALS8, LGR5, LMNA, LPCAT1, LPGAT1, LRRC1, LRRC59, LSM4, LYRM4, MACROH2A1, MAD2L1, MAGEA3, MAGEA6, MAGED4B, MAP4K4, MAPK1, MAPK9, MAPRE1, MARCKS, MCM2, MCM3, MCM4, MCM5, MCM6, MCM7, MDK, ME1, MEIS3, MELK, MEP1A, METTL5, MID1IP1, MKI67, MMD, MMP12, MMP9, MOB4, MOSPD1, MPZL1, MRPL13, MRPL42, MRPL9, MRPS17, MSH2, MTR, MUC13, MYO5C, NAP1L1, NCAPG, NDC80, NDRG1, NEB, NECAB3, NEDD4L, NEK2, NEK7, NELFE, NEU1, NME1, NOL7, NOP56, NPC1, NPM1, NQO1, NRAS, NSD2, NT5DC2, NTAQ1, NUP107, NUP133, NUP155, NUP205, NUP37, NUSAP1, ODC1, OLA1, ORMDL2, P4HA2, PAIP1, PARP1, PARP12, PBK, PCLAF, PCNA, PCOLCE2, PDCD2, PDGFA, PDIA6, PDZK1IP1, PEA15, PEG10, PFDN4, PHLDA2, PIGC, PIR, PKM, PLCB1, PLEKHF2, PLP2, PLPPR1, PLVAP, PLXNC1, PNMA1, PNO1, PODXL, POGK, POLE2, POLR2K, POLR3C, PRC1, PRCC, PRELID3B, PRIM1, PRKDC, PRMT3, PRP4K, PSMB4, PSMD10, PSMD14, PSMD4, PSME3, PSPH, PTTG1, PUS7, RAB29, RABIF, RACGAP1, RAD21, RAD51AP1, RALA, RAN, RAP2A, RBBP8, RBCK1, RBM12, RBM3, RBM34, RCN2, REG3A, RFC1, RFC3, RFC4, RFK, RFX5, RGS5, RHEB, RMI1, RNF187, ROBO1, RPN2, RPS21, RPS6KC1, RRAGD, RRM1, RRM2, RRP15, RRS1, S100A10, S100P, SAC3D1, SAE1, SCAMP3, SCNM1, SCRIB, SDF2L1, SEC23B, SERPINB1, SERPINI1, SF3B4, SFN, SGCE, SINHCAF, SLBP, SLC12A4, SLC1A4, SLC38A6, SLC6A8, SLC7A1, SMARCA4, SMARCC1, SMC3, SMC4, SMYD3, SNRPB, SNRPD1, SNRPD2, SNRPE, SOBP, SOX4, SOX9, SPAG5, SPARC, SPINK1, SPON2, SPP1, SQLE, SQSTM1, SRI, SSR1, SSR2, SSX1, STAM, STIP1, STK17A, STK39, STMN1, SUB1, SUCO, SULT1C2, SUZ12, SYNCRIP, SYNJ2, SYPL1, TACC3, TAF9, TARBP1, TASOR, TBC1D16, TBCE, TCEAL9, TES, TFPI, TFRC, TKT, TM4SF1, TMCO1, TMED3, TMEM106C, TMEM38B, TMEM97, TMPO, TOMM20, TOP2A, TOPBP1, TOX3, TP53BP2, TP53I3, TPD52, TPGS2, TPRKB, TPX2, TRIM24, TRIM37, TRIP13, TTC13, TTK, TUBA1B, TUBA1C, TUBB2A, TUBG1, TUFT1, TXNDC9, TXNRD1, TYMS, UBA2, UBAP2L, UBD, UBE2C, UBE2Q1, UBR5, UCHL5, UCK2, USP1, UTP18, UTP25, UXS1, VBP1, VCAN, VIL1, VNN2, VPS45, VPS72, VRK1, WASHC5, WDR12, XPOT, YWHAB, YWHAH, YWHAZ, ZWINT
Column: Table_1.xlsx-GSE14520_UP-Gene_symbol

Genes (560): AASS, ABAT, ABCA6, ABCA8, ABCB4, ABCC6, ABCG2, ABCG5, ABHD2, ABHD6, ACAA1, ACAA2, ACACB, ACADL, ACADS, ACADSB, ACADVL, ACBD4, ACOX2, ACSL1, ACSL5, ACSM2B, ACSM3, ACSM5, ACY1, ADAMTSL2, ADAMTSL3, ADCY1, ADGRA3, ADGRG6, ADH1A, ADH1B, ADH1C, ADH6, ADI1, ADIRF, ADRA1A, AFM, AGL, AGXT, AKR1C4, AKR1D1, AKR7A3, ALAS1, ALB, ALDH1B1, ALDH1L1, ALDH2, ALDH4A1, ALDH5A1, ALDH6A1, ALDH8A1, ALDOB, AMACR, ANGPTL3, ANGPTL4, ANK3, ANO1, ANXA10, AOX1, APCS, APOA1, APOC3, APOC4, APOF, AQP3, AQP9, AR, ARG1, ASGR1, ASL, ASPA, ASPN, ASS1, ATF5, AUTS2, AZGP1, BAAT, BBOX1, BCHE, BCKDHB, BDH1, BDH2, BGN, BHMT, BHMT2, C1QTNF1, C1R, C1RL, C1S, C4BPA, C6, C7, C8A, C8B, C9, CA2, CA5A, CAPN3, CAT, CBR4, CBS, CCL15, CCL16, CCL19, CCL21, CCN1, CD14, CD163, CD1D, CD302, CD4, CD5L, CD81, CDA, CDC14B, CDC37L1, CDHR2, CDHR5, CDO1, CES1, CES2, CETP, CFHR4, CFI, CFP, CFTR, CHRD, CHST4, CIDEB, CLEC1B, CLEC4M, CLU, COBLL1, COL6A1, COL6A2, COLEC11, COMT, CP, CPEB3, CPN1, CPN2, CPS1, CPT2, CRHBP, CRISPLD2, CRYL1, CSAD, CTH, CTSO, CUX2, CXCL12, CXCL14, CXCL2, CYFIP2, CYP1A1, CYP1A2, CYP26A1, CYP2A13, CYP2A6, CYP2B6, CYP2C18, CYP2C19, CYP2C8, CYP2C9, CYP2D6, CYP2E1, CYP2J2, CYP39A1, CYP3A4, CYP3A43, CYP3A5, CYP3A7, CYP4A11, CYP4F12, CYP4F2, CYP4F3, DAO, DCN, DCXR, DEFB1, DHODH, DHRS1, DHTKD1, DIO1, DMD, DNAJC12, DNASE1L3, DPT, DPYS, DUSP1, DUSP6, ECHDC2, ECHDC3, ECHS1, ECM1, ECM2, EDNRB, EFHD1, EGR1, EHHADH, EIF5, ENO3, ENPEP, ENTPD5, EPB41L4B, EPHX2, ESR1, ETFDH, ETNPPL, ETS2, EXPH5, F11, F12, F9, FABP1, FAH, FAHD2A, FAM13A, FAM149A, FAXDC2, FBLN5, FBP1, FCGR2B, FCN2, FCN3, FETUB, FGA, FGB, FGFR2, FMO2, FMO3, FMO4, FOLH1, FOS, FOSB, FOXO1, FST, FTCD, FXYD1, FYN, G0S2, G6PC1, GABARAPL1, GADD45A, GADD45B, GBA3, GCDH, GCGR, GCH1, GCKR, GGT5, GHR, GJB6, GK, GLS2, GLYAT, GNE, GNMT, GOT2, GPD1, GPLD1, GPM6A, GRAMD1C, GREM2, GRHPR, GSTA1, GSTM2, GSTZ1, GYS2, HAAO, HABP2, HADH, HAGH, HAL, HAMP, HAO1, HAO2, HBA1, HBA2, HBB, HDAC6, HGD, HGF, HGFAC, HLA-C, HLF, HMGCL, HMGCS2, HP, HPD, HPGD, HPR, HPX, HRG, HSD11B1, HSD17B2, HSD17B6, HYAL1, ID1, ID2, ID4, IER2, IFITM1, IGF1, IGFALS, IGFBP1, IGFBP3, IGFBP4, IGL, IL1RAP, INS-IGF2, IRF8, ITIH1, ITIH4, IVD, JCHAIN, JUNB, KAZN, KCNJ8, KCNN2, KDM8, KHK, KLF9, KLHL2, KLKB1, KMO, KYNU, LCAT, LECT2, LEPR, LHX2, LIME1, LIPC, LIPG, LONP2, LPA, LUM, LY6E, LYVE1, MACROD1, MAGI1, MAN1C1, MARCO, MASP2, MAT1A, MBL2, MFAP3L, MGLL, MME, MMUT, MPC1, MPDZ, MRC1, MS4A6A, MSRA, MST1, MT1E, MT1F, MT1G, MT1H, MT1HL1, MT1M, MT1X, MT2A, MTHFD1, MTTP, MXRA5, MYLK, MYO10, N4BP2L1, NAAA, NAT1, NAT2, NDRG2, NMRK1, NNMT, NPC1L1, NPY1R, NR0B2, NR1I2, NR1I3, NR3C2, NR4A1, NR4A2, NSUN6, OAT, OGDHL, OLFML3, OTC, PAMR1, PBLD, PCK1, PCK2, PCOLCE, PCSK6, PDGFC, PDGFRA, PDK4, PDLIM5, PEMT, PER1, PFKFB1, PGM1, PHGDH, PHLDA1, PIK3R1, PIPOX, PLAAT3, PLAC8, PLG, PLGLB1, PLGLB2, PLIN1, PLPP3, PLSCR4, PON1, PON3, PPARGC1A, PPP1R1A, PRELP, PRG4, PRKAG2, PROC, PRODH, PRODH2, PROZ, PSD3, PTGIS, PTH1R, PXMP2, PZP, QDPR, RAB17, RAB26, RBL2, RBP1, RCAN1, RCL1, RDH16, RDH5, RETREG1, RGN, RHOB, RIDA, RNASE4, RND3, RNF125, RORA, RUNDC3B, SAA1, SAA2, SAA4, SARDH, SATB1, SCP2, SDS, SEC14L2, SELENBP1, SERPINA10, SERPINA4, SERPINC1, SERPINE1, SERPINF2, SERPING1, SH3YL1, SHBG, SHMT1, SIGIRR, SIK1, SKAP1, SLC10A1, SLC16A2, SLC16A4, SLC17A2, SLC17A3, SLC1A1, SLC1A2, SLC22A1, SLC22A7, SLC23A2, SLC25A15, SLC27A2, SLC27A5, SLC28A1, SLC2A2, SLC35D1, SLC37A4, SLC38A2, SLC38A4, SLC46A3, SLC47A1, SLC4A4, SLC6A12, SLC6A13, SLC6A16, SLCO1B1, SLCO1B3, SLCO2B1, SMAD6, SOCS2, SORBS2, SORD, SORL1, SOX5, SPATA6L, SPP2, SRD5A1, SRD5A2, SRPX, ST3GAL6, STAB1, STAB2, STARD5, STEAP3, SULT1A1, SULT1A2, SULT1A4, SULT1E1, SULT2A1, SYNE1, TACSTD2, TAT, TBXA2R, TCIM, TDO2, TF, TFR2, TKFC, TMEM131L, TMEM45A, TMEM47, TNS2, TNXB, TPD52L1, TRIB1, TRIM22, TSC22D3, TSHZ1, TSKU, TTC38, TTR, TXNIP, UGT1A3, UGT1A4, UGT1A6, UGT2B15, UGT2B17, UGT2B28, UPB1, VIPR1, VNN1, VSIG4, XDH, ZBTB16, ZBTB20, ZC3H13, ZCCHC24, ZFP36, ZGPAT
Column: Table_1.xlsx-GSE14520_DOWN-Gene_symbol

Genes (304): ABCC4, ACSL4, ACTA2, ADA2, ADAMDEC1, AEBP1, AKR1B1, AKR1B10, ALDH1A1, ANK3, ANXA1, ANXA2, ANXA4, APOBEC3G, APOL3, AQP1, ARHGDIB, ARHGEF3, ARL4C, ASPN, ATP1B3, BEX3, BICC1, BIRC3, BLVRA, BTN3A2, C1QB, C7, CALD1, CAPG, CASP1, CCL19, CCL20, CCL21, CCL5, CCN2, CD2, CD24, CD44, CD46, CD48, CD52, CD53, CD69, CD74, CDH11, CELF2, CLDN10, COL14A1, COL15A1, COL1A1, COL1A2, COL3A1, COL4A1, COL4A2, COL5A2, COL6A3, CPE, CPVL, CRIP1, CTSC, CTSK, CTSS, CXCL10, CXCL11, CXCL6, CXCL8, CXCL9, CXCR4, CYP1B1, CYP3A4, CYP3A7-CYP3A51P, CYTIP, DCK, DCN, DDX60, DEFB1, DEPP1, DKK3, DPP4, DPT, DPYSL2, EFEMP1, ELOVL2, EMP1, ENAH, ENPP2, EPCAM, EPHA3, EVI2A, EVI2B, F13A1, F3, FABP4, FABP5, FAP, FAS, FBLN5, FBN1, FCER1A, FCGR2A, FCGR3B, FETUB, FGFR2, FGL2, FILIP1L, FMO5, FN1, FRZB, FZD7, GAGE12D, GAS1, GEM, GJA1, GLIPR1, GLS, GLUL, GMNN, GPC3, GPNMB, GPR171, GPR183, GSN, GSTA1, GZMA, GZMK, HBA2, HBB, HLA-B, HLA-DMA, HLA-DMB, HLA-DPA1, HLA-DPB1, HLA-DQA1, HLA-DQB1, HLA-DRA, HLA-DRB1, HLA-F, HMGB2, HSPB8, ID4, IFI16, IFI27, IFI44, IFI44L, IFI6, IFIT1, IFIT3, IGFBP7, IGK, IGLL5, IL32, IL7R, IQGAP1, ISG15, ITGA4, ITGBL1, ITK, ITM2A, JAG1, JCHAIN, KCNJ16, KCTD12, KRT23, LAMA2, LAPTM5, LBH, LCP2, LDHB, LECT2, LEPROT, LGALS1, LGALS3, LGALS3BP, LGALS4, LHFPL6, LIPA, LOXL1, LPAR6, LUM, LXN, LY96, LYZ, MARCKS, MDK, MFAP4, MGP, MLIP, MMP2, MMP7, MS4A4A, MTHFD2, MX1, MXRA7, MYH4, MYL9, MYOF, NAP1L1, NCOR2, NIBAN1, NPL, NREP, OAS1, OAS2, OASL, OTC, PDGFD, PDGFRA, PDK4, PDLIM3, PECAM1, PLA2G4C, PLA2G7, PLAT, PLVAP, PLXNC1, PMP22, PNN, PODXL, POSTN, PPT1, PSMB9, PTGDS, PTGER3, PTGER4, PTPRC, RAB31, RAPGEF5, RARRES1, RFX5, RGCC, RGS1, RGS10, RGS2, RGS5, RNASE1, RNASE6, RNASET2, ROBO1, RSAD2, RTP4, S100A10, S100A11, S100A6, SAMSN1, SEL1L3, SERPINE2, SH3BGRL, SH3YL1, SLAMF8, SLC10A1, SLC17A4, SLC1A3, SLC38A6, SNAI2, SOX4, SOX9, SPARC, SPARCL1, SPINT2, SPP1, SPP2, SRGN, STAT1, STMN2, SULF1, SWAP70, TACSTD2, TAGLN, TBC1D9, TCEA2, TCF4, TGFBI, THBS1, THBS2, TIMP3, TM4SF1, TM4SF4, TMSB10, TNFAIP8, TNFRSF21, TNFSF10, TPM1, TPM2, TPM4, TRIM22, TSC22D3, TSPAN8, TUBA1A, TUSC3, TXNIP, TYMS, TYROBP, UBD, UCP2, UGT1A3, VAMP3, VCAN, VIM, VWF, WIPF1, YWHAZ, ZFAND5, ZNF83
Column: Table_1.xlsx-GSE14323_UP-Gene_symbol

Genes (250): ABAT, ABCA1, ABCA5, ABHD2, ABLIM3, ACACB, ADGRA3, ADGRG6, ADK, ADRA1A, AGL, AKAP9, ALB, ALDH6A1, ALPL, AMIGO3, ANPEP, APOF, AQP3, AR, ARMCX3, ASB13, ASGR1, ATF5, ATG2B, ATP2A2, BCR, BLNK, BLTP2, BMAL1, C1RL, C6, C9, CCDC69, CFHR5, CLEC4M, CPEB3, CPN1, CRELD2, CRP, CTBS, CXCL2, CYP2C18, CYP2C19, DENND4A, DESI1, DHODH, DHRS2, DICER1, DNAJB9, DNAJC12, DNAJC3, DPAGT1, DTX4, EDEM1, EFHD1, EIF2AK3, ELOVL6, ENPP1, ETNK1, EXPH5, FCN2, FCN3, FICD, FNDC4, FZD5, GALNT2, GAREM1, GCH1, GCHFR, GFPT1, GNE, GOLIM4, GPR88, GREM2, GSPT2, GYG2, H6PD, HAMP, HAO2, HPGD, HPS5, HSP90B1, HSPA13, HYOU1, IDH2, IFNAR1, IGF1, IGFLR1, IL1RAP, IL1RN, IL6ST, IMPA2, INHBE, INTS5, INTS6, ITGA1, ITIH4, KCNB1, KCND3, KCNN2, KDM4B, KLHDC10, KLHL2, KRAS, KRT10, LACTB2, LBP, LDLR, LIPG, LPA, LRIF1, MAGT1, MAN1A2, MANEA, MANF, MAOA, MAP2K1, MASP2, MBNL3, MCFD2, MCL1, METAP2, MFAP3L, MLEC, MMACHC, MME, MOCOS, MT1F, MT1G, MT1H, MT1M, MT1X, MTRR, MYRIP, NACC2, NADK, NAMPT, NANS, NAT2, NCOR1, NDUFC2-KCTD14, NECTIN3, NFIL3, NMT2, NPAS2, NPC1L1, NRBF2, NRTN, NUCB1, NUCB2, PAIP2B, PAPSS2, PC, PDIA3, PDIA4, PEG3, PGCKA1, PGM3, PID1, PLAAT3, PLGLB1, PPP1R1A, PPP1R3C, PRG4, PRKAA1, PROX1, PRPS1, PRRG4, PTP4A2, PTPN3, PTPRF, PZP, RAB14, RAB27A, RAB29, RAB33B, RABAC1, RFC5, RPL38, RSL1D1, RWDD2B, S100A12, S100A8, SAA2, SAA2-SAA4, SALL1, SCLY, SDF2L1, SDF4, SDHAF3, SEC16A, SEC23B, SEC24D, SEC61A1, SEL1L, SEL1L2, SERP1, SERPINA10, SERPINF2, SHMT2, SLC11A2, SLC16A7, SLC17A2, SLC1A1, SLC1A4, SLC22A3, SLC25A16, SLC2A10, SLC33A1, SLC39A14, SLC43A3, SLC44A1, SLC5A6, SLC67A2, SLCO1B3, SLCO4C1, SLITRK3, SMPD1, SORBS1, SPEN, SPINK1, SREBF1, SRPRB, SRSF11, ST3GAL6, STARD5, STAT3, STEAP1, STEAP3, SYNE2, TBC1D8B, TBL1X, THADA, TJP2, TMEM97, TPST1, TRAM2, TRIB3, TSPAN13, TTPAL, UFL1, UTP25, WASL, WWC2, XPOT, YARS1, ZCCHC14, ZCCHC24, ZNF652
Column: Table_1.xlsx-GSE14323_DOWN-Gene_symbol

Paper: PMC9579367
